Paper: PMC9440308
Source: Rummagene, which extracts columns of genes from supplementary tables. Genes are given as human symbols even where the study used another organism, and not in the table's order.

Column: mmc2.xlsx-cortisol_vs_vehicle-Table_S1_RNA-seq_analysis_Related_to_Figure_3
Caption: by GR activation and are thus hereinafter denoted GR-modulated DEGs (Figures 3B and 3C; **Table S1**)  Table S1. Cortisol-driven expression changes at GR-modulated genes, related to Figure 3
Genes (836): ABCA1, ABCA3, ABCA8, ABCC1, ABCC3, ABCC6, ABCG1, ABHD18, ABI3BP, ABL2, ABLIM1, ABTB2, ABTB3, ACADS, ACOT1, ACSS1, ADAM23, ADAM33, ADAMTS10, ADAMTS14, ADAMTS15, ADAMTS2, ADAMTS4, ADARB1, ADAT2, ADCY3, ADGRG1, ADGRL1, ADGRL2, ADH1B, ADIPOR1, ADRB2, AGPAT4, AGPAT5, AGTR1, AK5, AKNA, AKR1C1, AKR1C2, ALDH5A1, ALG10B, ALKBH2, ALPL, AMER1, AMIGO1, AMIGO2, AMOTL2, AMPH, AMZ1, ANKAR, ANKRD13B, ANKRD33B, ANO1, ANO3, ANO4, ANOS1, AP1G2, AP1S2, APCDD1, APLP1, APOE, ARFGEF3, ARHGAP28, ARHGAP6, ARHGEF2, ARHGEF4, ARMH4, ARRB1, ARSI, ASIC1, ASNS, ATP1A2, ATP6V0A1, B3GALT5, B3GNT5, BACE2, BCL11A, BDNF, BEND7, BMP5, BNC1, BNC2, BOC, BTRC, C11orf87, C14orf93, C1QL1, C1QL4, C1QTNF2, C1R, C1RL, C7, C8orf88, CACNA1A, CACNA1C, CACNB4, CADM1, CADPS2, CALCRL, CAMK2A, CAP2, CAPS, CASP7, CAVIN4, CBX2, CCDC3, CCDC8, CCDC81, CCK, CCL11, CCN3, CCND1, CCND2, CCNJL, CD40, CD44, CDC25B, CDC42EP4, CDCP1, CDH6, CDHR3, CDKL1, CDKN1C, CDYL2, CEBPD, CELSR1, CEND1, CERS6, CFAP299, CFAP69, CFD, CHI3L2, CHPF, CHST2, CILP, CKB, CLDN1, CLDN23, CLIC3, CLPTM1, CLSTN2, CMTM8, CNIH3, CNST, COL14A1, COL15A1, COL16A1, COL3A1, COL5A1, COL7A1, COMP, CORIN, CORO6, CPA4, CPED1, CPNE7, CPS1, CPXM1, CREB5, CRIM1, CRIP2, CRISPLD2, CRLF1, CROCC, CRTC3, CRYBG1, CSMD2, CST6, CTDSP2, CTH, CTSK, CTTNBP2, CXADR, CYB5R1, CYFIP2, CYGB, CYP1B1, CYP27A1, CYP2S1, DACH2, DAG1, DCBLD2, DCC, DCN, DDAH1, DDIT4, DDIT4L, DGKG, DMKN, DNAJC22, DNMT3A, DOK5, DSC3, DSP, DTWD2, DUSP4, DYSF, EBF4, ECHDC3, ECM1, ECM2, ECSIT, EDIL3, EDN1, EFNB3, EFR3B, EGF, EHD3, EIF4A1, EIF4EBP1, ELANE, ELMOD1, EMILIN3, EML5, ENC1, ENDOD1, ENOX1, ENPP1, ENPP2, ENPP4, EPB41, EPG5, EPHB1, EPHB3, EPHB6, EPSTI1, ERFE, EVC, EVC2, EVL, EXTL1, EYA4, F2RL1, FADS1, FADS2, FAHD2B, FAIM2, FAM111B, FAM117B, FAM13A, FAM13B, FAM162B, FAM167A, FAM193B, FAT3, FBLN1, FBLN2, FBLN5, FBN2, FCRLA, FCRLB, FGF5, FGF7, FGFR4, FILIP1L, FKBP5, FLG, FMNL1, FMO2, FMO3, FOSL2, FOXE1, FOXO3, FRRS1, FRZB, FST, FUCA1, FUOM, FYN, FZD1, GAB1, GABBR2, GALNT12, GALNT18, GAREM1, GAS1, GASK1B, GBA1, GCNT1, GDNF, GFOD1, GGH, GHR, GIPR, GLI1, GLI3, GLIPR1, GLIS1, GNB3, GOLGA8A, GPAT3, GPCPD1, GPM6B, GPRC5A, GPSM2, GPX3, GRB10, GREM2, GRIA1, GRIK2, GRIK4, GRK5, GRPR, GUCY1A1, GUCY1B1, H1-2, H2BC11, H2BC12, H2BC4, H2BC8, H4C8, H4C9, HACD4, HAGH, HAPLN3, HBEGF, HCN2, HECW2, HEPH, HHAT, HIF3A, HILPDA, HMGCLL1, HOXC6, HOXC8, HSP90AA1, HSPH1, HTR1B, HTR1D, HVCN1, IDS, IER2, IFIT1, IGFBP3, IGFBP7, IL15, IL1R1, IL31RA, IL7R, ILDR2, INA, INHBE, INSYN2A, IP6K3, IRAK3, IRX2, ISL2, ITGA7, ITGB1, ITPR3, ITPRID2, ITPRIPL1, JAG1, JAM2, JHY, KBTBD8, KCNC4, KCND3, KCNE3, KCNH6, KCNMB4, KCNT2, KCTD4, KIAA1549, KIAA1549L, KIAA1614, KISS1, KIT, KLF14, KLF4, KLF5, KLF9, KLHL4, KREMEN1, KRT15, KRT18, KRT19, KRTAP1-5, KRTAP2-3, KTI12, L1CAM, LACTB, LAMA2, LAMC2, LAMP3, LARGE1, LCNL1, LENG9, LHFPL2, LIN7A, LIPG, LIPH, LMO7, LOC728392, LONRF2, LPAR6, LPCAT2, LPIN3, LPXN, LRIG1, LRIG3, LRRC15, LRRC23, LRRC75B, LRRN3, LRRN4CL, LSAMP, LSM1, LTBP4, LYPD1, LZTS1, MACROD1, MAGEE1, MAOA, MAP2K3, MAP2K6, MAP3K1, MAP3K14, MAP3K7CL, MAP6, MAPK10, MARCKS, MATCAP1, MATN2, MBP, MCC, MCF2L2, MCFD2, MCTP2, MDM4, MELTF, MEST, MFAP2, MFAP4, MFAP5, MFGE8, MID1IP1, MKNK2, MLLT6, MLXIP, MMD, MME, MMP1, MMP16, MMP23B, MMP24, MOCOS, MT2A, MTARC2, MTSS2, MTUS1, MXRA5, MYC, MYEOV, MYOZ2, MYRF, NAGS, NAP1L3, NAV3, NCEH1, NDFIP2, NEFH, NEGR1, NFASC, NFATC4, NFIA, NFXL1, NID1, NID2, NINL, NIPAL3, NKX3-1, NLRP10, NNAT, NOD1, NOG, NOP53, NPAS1, NPR3, NR1H3, NR3C2, NRG1, NRGN, NRP2, NRXN3, NT5E, NTM, NTNG1, NTNG2, NUAK1, NUAK2, NUPR1, NXPH3, NYAP1, NYNRIN, OBSCN, ODAD2, OGFRL1, OGN, OLFML2A, OLR1, OPCML, OPLAH, OSBP2, OSBPL7, OSR2, P3H2, P4HA3, PACSIN3, PAPLN, PAPPA, PARP16, PASK, PBX3, PC, PCBP3, PCDHB13, PCK2, PCOLCE, PCSK5, PDE11A, PDE1A, PDE4D, PDE7B, PDE9A, PDGFD, PDZK1, PELI2, PER1, PGGHG, PGM5, PHGDH, PHYKPL, PID1, PIK3C2B, PIM1, PKDCC, PKIB, PLA2G15, PLA2R1, PLAC9, PLAG1, PLEKHG3, PLEKHO2, PLPP1, PLPP3, PLPPR3, PLSCR1, PLTP, PLXNC1, PMP22, PODXL, PODXL2, POLM, POU2F2, POU6F1, PPARG, PPFIBP2, PPL, PPP1R13L, PRDX6, PRKG2, PRLR, PRR16, PRRX1, PRSS12, PRSS23, PRSS3, PRSS35, PRSS53, PRUNE2, PSAT1, PSG4, PSG5, PSG9, PTCHD4, PTER, PTGDR2, PTGDS, PTGER2, PTGER4, PTGES, PTGS1, PTK7, PTPDC1, PTPRB, PTPRE, PTPRN, PTPRQ, PTX3, PXK, RAB20, RAB3B, RAB3IL1, RAB3IP, RAB9B, RABIF, RAET1G, RASGRP3, RASIP1, RASL10B, RASL12, RBM20, RBM24, RBP1, RCOR2, RDH10, REEP2, REN, RFTN2, RGL3, RGMA, RGS14, RGS17, RGS5, RIMS1, RIMS2, RIMS3, RNF122, RNF128, RNF157, RNF227, ROR1, ROR2, RPS3, RPS6KA2, RPS9, RRH, RTN4RL2, RUNX1T1, RXRA, S100A4, S1PR1, S1PR2, S1PR3, SAMD11, SAMD3, SBDS, SCD, SCFD2, SCN3B, SCN5A, SCN7A, SCUBE3, SDK1, SEC11C, SECTM1, SELENBP1, SELENOT, SELPLG, SEMA3B, SEMA3D, SEMA4G, SEMA6A, SEMA6B, SEPTIN4, SERPINA1, SERPINA9, SERPINB2, SERPINB7, SERPINE2, SERPINF1, SERPING1, SERPINI1, SERTAD4, SESTD1, SFRP1, SGF29, SGIP1, SGK3, SH3BGRL2, SH3BGRL3, SH3D19, SH3RF2, SHROOM3, SIGLEC15, SIX1, SIX2, SKP2, SLC14A1, SLC16A12, SLC16A5, SLC1A1, SLC1A5, SLC20A2, SLC22A31, SLC22A4, SLC26A6, SLC38A5, SLC43A1, SLC43A3, SLC44A1, SLC4A4, SLC6A17, SLC6A9, SLC7A14, SLC7A2, SLC7A7, SLC8B1, SLC9A9, SLIT2, SLITRK5, SLITRK6, SMPD1, SMPDL3A, SNTB1, SOCS1, SORCS2, SORL1, SOWAHD, SOX12, SOX9, SPATA6, SPEG, SPINT2, SPOCK1, SPRY1, SPTBN5, SREBF1, SRGN, ST3GAL5, ST6GALNAC3, ST8SIA2, STARD9, STC1, STEAP1, STEAP2, STK40, STYXL2, SULF1, SULT1A1, SULT4A1, SUSD4, SVIP, SYBU, SYNE2, SYNE3, SYNPO, SYNPO2L, SYPL2, SYT12, SYT16, TAF13, TAF4B, TBX18, TCF21, TCN2, TCTA, TENM4, TENT5C, TET1, TFAP2C, TFAP4, TG, TGFB2, TGFBR3, TGM2, THEMIS2, THY1, TIAM1, TIMP1, TIMP3, TIMP4, TIPE3, TJP2, TKT, TLE3, TLL2, TM6SF1, TM7SF2, TMCO6, TMED8, TMEFF2, TMEM119, TMEM178B, TMEM200A, TMEM229B, TMEM255B, TMEM26, TMT1A, TMTC4, TNFAIP1, TNFAIP6, TNFRSF11B, TNFRSF19, TNFRSF1B, TNS2, TOMM34, TOX, TP53I11, TRABD2A, TRIB3, TRIL, TRIM16, TRIM45, TSC22D3, TSKU, TSPAN13, TTC28, TTC39B, TUBA4A, TUBB2B, TWIST2, TXNIP, TYRP1, UACA, UBL3, UFD1, ULBP2, UNC13A, UNC5B, VASH2, VAT1L, VDR, VILL, VWF, WDR17, WDR91, WDSUB1, WSCD1, XDH, XRCC4, YPEL1, ZBTB16, ZC3H12A, ZDHHC23, ZFHX2, ZFP36L2, ZNF395, ZNF467, ZNF496, ZNF793, ZNF891, ZP1, ZSCAN18, ZSCAN23

Column: mmc2.xlsx-cortisol_vs_vehicle-Unnamed_6
Caption: by GR activation and are thus hereinafter denoted GR-modulated DEGs (Figures 3B and 3C; **Table S1**)  Table S1. Cortisol-driven expression changes at GR-modulated genes, related to Figure 3
Genes (836): ABCA1, ABCA3, ABCA8, ABCC1, ABCC3, ABCC6, ABCG1, ABHD18, ABI3BP, ABL2, ABLIM1, ABTB2, ABTB3, ACADS, ACOT1, ACSS1, ADAM23, ADAM33, ADAMTS10, ADAMTS14, ADAMTS15, ADAMTS2, ADAMTS4, ADARB1, ADAT2, ADCY3, ADGRG1, ADGRL1, ADGRL2, ADH1B, ADIPOR1, ADRB2, AGPAT4, AGPAT5, AGTR1, AK5, AKNA, AKR1C1, AKR1C2, ALDH5A1, ALG10B, ALKBH2, ALPL, AMER1, AMIGO1, AMIGO2, AMOTL2, AMPH, AMZ1, ANKAR, ANKRD13B, ANKRD33B, ANO1, ANO3, ANO4, ANOS1, AP1G2, AP1S2, APCDD1, APLP1, APOE, ARFGEF3, ARHGAP28, ARHGAP6, ARHGEF2, ARHGEF4, ARMH4, ARRB1, ARSI, ASIC1, ASNS, ATP1A2, ATP6V0A1, B3GALT5, B3GNT5, BACE2, BCL11A, BDNF, BEND7, BMP5, BNC1, BNC2, BOC, BTRC, C11orf87, C14orf93, C1QL1, C1QL4, C1QTNF2, C1R, C1RL, C7, C8orf88, CACNA1A, CACNA1C, CACNB4, CADM1, CADPS2, CALCRL, CAMK2A, CAP2, CAPS, CASP7, CAVIN4, CBX2, CCDC3, CCDC8, CCDC81, CCK, CCL11, CCN3, CCND1, CCND2, CCNJL, CD40, CD44, CDC25B, CDC42EP4, CDCP1, CDH6, CDHR3, CDKL1, CDKN1C, CDYL2, CEBPD, CELSR1, CEND1, CERS6, CFAP299, CFAP69, CFD, CHI3L2, CHPF, CHST2, CILP, CKB, CLDN1, CLDN23, CLIC3, CLPTM1, CLSTN2, CMTM8, CNIH3, CNST, COL14A1, COL15A1, COL16A1, COL3A1, COL5A1, COL7A1, COMP, CORIN, CORO6, CPA4, CPED1, CPNE7, CPS1, CPXM1, CREB5, CRIM1, CRIP2, CRISPLD2, CRLF1, CROCC, CRTC3, CRYBG1, CSMD2, CST6, CTDSP2, CTH, CTSK, CTTNBP2, CXADR, CYB5R1, CYFIP2, CYGB, CYP1B1, CYP27A1, CYP2S1, DACH2, DAG1, DCBLD2, DCC, DCN, DDAH1, DDIT4, DDIT4L, DGKG, DMKN, DNAJC22, DNMT3A, DOK5, DSC3, DSP, DTWD2, DUSP4, DYSF, EBF4, ECHDC3, ECM1, ECM2, ECSIT, EDIL3, EDN1, EFNB3, EFR3B, EGF, EHD3, EIF4A1, EIF4EBP1, ELANE, ELMOD1, EMILIN3, EML5, ENC1, ENDOD1, ENOX1, ENPP1, ENPP2, ENPP4, EPB41, EPG5, EPHB1, EPHB3, EPHB6, EPSTI1, ERFE, EVC, EVC2, EVL, EXTL1, EYA4, F2RL1, FADS1, FADS2, FAHD2B, FAIM2, FAM111B, FAM117B, FAM13A, FAM13B, FAM162B, FAM167A, FAM193B, FAT3, FBLN1, FBLN2, FBLN5, FBN2, FCRLA, FCRLB, FGF5, FGF7, FGFR4, FILIP1L, FKBP5, FLG, FMNL1, FMO2, FMO3, FOSL2, FOXE1, FOXO3, FRRS1, FRZB, FST, FUCA1, FUOM, FYN, FZD1, GAB1, GABBR2, GALNT12, GALNT18, GAREM1, GAS1, GASK1B, GBA1, GCNT1, GDNF, GFOD1, GGH, GHR, GIPR, GLI1, GLI3, GLIPR1, GLIS1, GNB3, GOLGA8A, GPAT3, GPCPD1, GPM6B, GPRC5A, GPSM2, GPX3, GRB10, GREM2, GRIA1, GRIK2, GRIK4, GRK5, GRPR, GUCY1A1, GUCY1B1, H1-2, H2BC11, H2BC12, H2BC4, H2BC8, H4C8, H4C9, HACD4, HAGH, HAPLN3, HBEGF, HCN2, HECW2, HEPH, HHAT, HIF3A, HILPDA, HMGCLL1, HOXC6, HOXC8, HSP90AA1, HSPH1, HTR1B, HTR1D, HVCN1, IDS, IER2, IFIT1, IGFBP3, IGFBP7, IL15, IL1R1, IL31RA, IL7R, ILDR2, INA, INHBE, INSYN2A, IP6K3, IRAK3, IRX2, ISL2, ITGA7, ITGB1, ITPR3, ITPRID2, ITPRIPL1, JAG1, JAM2, JHY, KBTBD8, KCNC4, KCND3, KCNE3, KCNH6, KCNMB4, KCNT2, KCTD4, KIAA1549, KIAA1549L, KIAA1614, KISS1, KIT, KLF14, KLF4, KLF5, KLF9, KLHL23, KLHL4, KREMEN1, KRT15, KRT18, KRT19, KRTAP1-5, KRTAP2-3, KTI12, L1CAM, LACTB, LAMA2, LAMC2, LAMP3, LARGE1, LCNL1, LENG9, LHFPL2, LIN7A, LIPG, LIPH, LMO7, LOC728392, LONRF2, LPAR6, LPCAT2, LPIN3, LPXN, LRIG1, LRIG3, LRRC15, LRRC23, LRRC75B, LRRN3, LRRN4CL, LSAMP, LSM1, LTBP4, LYPD1, LZTS1, MACROD1, MAGEE1, MAOA, MAP2K3, MAP2K6, MAP3K1, MAP3K14, MAP3K7CL, MAP6, MAPK10, MARCKS, MATCAP1, MATN2, MBP, MCC, MCF2L2, MCFD2, MCTP2, MDM4, MELTF, MEST, MFAP2, MFAP4, MFAP5, MFGE8, MID1IP1, MKNK2, MLLT6, MLXIP, MMD, MME, MMP1, MMP16, MMP23B, MMP24, MOCOS, MT2A, MTSS2, MTUS1, MXRA5, MYC, MYEOV, MYOZ2, MYRF, NAGS, NAP1L3, NAV3, NBL1, NCEH1, NDFIP2, NEFH, NEGR1, NFASC, NFATC4, NFIA, NFXL1, NID1, NID2, NINL, NIPAL3, NKX3-1, NLRP10, NNAT, NOD1, NOG, NOP53, NPAS1, NPR3, NR1H3, NR3C2, NRG1, NRGN, NRP2, NRXN3, NT5E, NTM, NTNG1, NTNG2, NUAK1, NUAK2, NUPR1, NXPH3, NYAP1, NYNRIN, OBSCN, ODAD2, OGFRL1, OGN, OLFML2A, OLR1, OPCML, OPLAH, OSBP2, OSBPL7, OSR2, P3H2, P4HA3, PACSIN3, PAPLN, PAPPA, PARP16, PASK, PBX3, PC, PCBP3, PCDHB13, PCK2, PCOLCE, PCSK5, PDE11A, PDE1A, PDE4D, PDE7B, PDE9A, PDGFD, PDZK1, PELI2, PER1, PGGHG, PGM5, PHGDH, PHYKPL, PID1, PIK3C2B, PIM1, PKDCC, PKIB, PLA2G15, PLA2R1, PLAC9, PLAG1, PLEKHG3, PLEKHO2, PLPP1, PLPP3, PLPPR3, PLSCR1, PLTP, PLXNC1, PMP22, PODXL, PODXL2, POLM, POU2F2, POU6F1, PPARG, PPFIBP2, PPL, PPP1R13L, PRDX6, PRKG2, PRLR, PRR16, PRRX1, PRSS12, PRSS23, PRSS3, PRSS35, PRSS53, PRUNE2, PSAT1, PSG4, PSG5, PSG9, PTCHD4, PTER, PTGDR2, PTGDS, PTGER2, PTGER4, PTGES, PTGS1, PTK7, PTPDC1, PTPRB, PTPRE, PTPRN, PTPRQ, PTX3, PXK, RAB20, RAB3B, RAB3IL1, RAB3IP, RAB9B, RABIF, RAET1G, RASGRP3, RASIP1, RASL10B, RASL12, RBM20, RBM24, RBP1, RCOR2, RDH10, REEP2, REN, RFTN2, RGL3, RGMA, RGS14, RGS17, RGS5, RIMS1, RIMS2, RIMS3, RNF122, RNF128, RNF157, RNF227, ROR1, ROR2, RPS3, RPS6KA2, RPS9, RRH, RTN4RL2, RUNX1T1, RXRA, S100A4, S1PR1, S1PR2, S1PR3, SAMD11, SAMD3, SBDS, SCD, SCFD2, SCN3B, SCN5A, SCN7A, SCUBE3, SDK1, SEC11C, SECTM1, SELENBP1, SELENOT, SELPLG, SEMA3B, SEMA3D, SEMA4G, SEMA6A, SEMA6B, SEPTIN4, SERPINA1, SERPINA9, SERPINB2, SERPINB7, SERPINE2, SERPINF1, SERPING1, SERPINI1, SERTAD4, SESTD1, SFRP1, SGF29, SGIP1, SGK3, SH3BGRL2, SH3BGRL3, SH3D19, SH3RF2, SHROOM3, SIGLEC15, SIX1, SIX2, SKP2, SLC14A1, SLC16A12, SLC16A5, SLC1A1, SLC1A5, SLC20A2, SLC22A31, SLC22A4, SLC26A6, SLC38A5, SLC43A1, SLC43A3, SLC44A1, SLC4A4, SLC6A17, SLC6A9, SLC7A14, SLC7A2, SLC7A7, SLC8B1, SLC9A9, SLIT2, SLITRK5, SLITRK6, SMPD1, SMPDL3A, SNTB1, SOCS1, SORCS2, SORL1, SOWAHD, SOX12, SOX9, SPATA6, SPEG, SPINT2, SPOCK1, SPRY1, SPTBN5, SREBF1, SRGN, ST3GAL5, ST6GALNAC3, ST8SIA2, STARD9, STC1, STEAP1, STEAP2, STK40, SULF1, SULT1A1, SULT4A1, SUSD4, SVIP, SYBU, SYNE2, SYNE3, SYNPO, SYNPO2L, SYPL2, SYT12, SYT16, TAF13, TAF4B, TBX18, TCF21, TCN2, TCTA, TENM4, TENT5C, TET1, TFAP2C, TFAP4, TG, TGFB2, TGFBR3, TGM2, THEMIS2, THY1, TIAM1, TIMP1, TIMP3, TIMP4, TIPE3, TJP2, TKT, TLE3, TLL2, TM6SF1, TM7SF2, TMCO6, TMED8, TMEFF2, TMEM119, TMEM178B, TMEM200A, TMEM229B, TMEM255B, TMEM26, TMT1A, TMTC4, TNFAIP1, TNFAIP6, TNFRSF11B, TNFRSF19, TNFRSF1B, TNS2, TOMM34, TOX, TP53I11, TRABD2A, TRIB3, TRIL, TRIM16, TRIM45, TSC22D3, TSKU, TSPAN13, TTC28, TTC39B, TUBA4A, TUBB2B, TWIST2, TXNIP, TYRP1, UACA, UBL3, UFD1, ULBP2, UNC13A, UNC5B, VASH2, VAT1L, VDR, VILL, VWF, WDR17, WDR91, WDSUB1, WSCD1, XDH, XRCC4, YPEL1, ZBTB16, ZC3H12A, ZDHHC23, ZFHX2, ZFP36L2, ZNF395, ZNF467, ZNF496, ZNF793, ZNF891, ZP1, ZSCAN18, ZSCAN23
